Gene lists read by software from the paper's tables and supplementary files (Rummagene). Names were converted to human gene symbols, whatever the organism studied; row order is not kept.

Genes (10): ADCY3, ADCY9, ADCY6, ADCY1, ADCY7, ADCY4, ADCY5, ADCY8, ADCY10, ADCY2
Column: ijms-26-06081.nxml-Table_1-Adenylyl_CyclaseGroup

Paper: PMC12249641
